Paper: PMC6650490
Source: Rummagene, which extracts columns of genes from supplementary tables. Genes are given as human symbols even where the study used another organism, and not in the table's order.

Column: 41598_2019_Article_47018.nxml--Gene_Name
Caption: CIII is composed of **1**  Details of CIII subunits based on the published structure (PDB Id: 1SQB13)UQCRC1UQCRC2MT-CYBCYC1UQCRFS1UQCRBUQCRQUQCRHUQCR10UQCR11
Genes (10): CYC1, MT-CYB, UQCR10, UQCR11, UQCRB, UQCRC1, UQCRC2, UQCRFS1, UQCRH, UQCRQ
